Paper: PMC6010073
Gene lists read by software from the paper's tables and supplementary files (Rummagene). Names were converted to human gene symbols, whatever the organism studied; row order is not kept.

Column: v1.xml-Table_2-Gene_symbol
Genes (27): ANKRD26, ATP6V1D, CCNB1IP1, CSNK2B, CT45A3, CUL1, DLGAP3, FAM89B, FTH1, GPM6B, ID2, INA, KCNAB2, KIAA1549L, MIF, OLFM1, PDE4DIP, PRKRA, PRPF38B, RIIAD1, RPGRIP1L, SCOC, SLC66A2, SNAP25, SRI, TPM4, ZNF418
